Gene lists read by software from the paper's tables and supplementary files (Rummagene). Names were converted to human gene symbols, whatever the organism studied; row order is not kept.

Genes (733): ABCA1, ABCE1, ABCF1, ABHD5, ACOD1, ACOT9, ACP2, ACSL1, ACSL4, ACSS2, ACTB, ACTG1, ACTN1, ADA, ADAM17, ADAM19, ADAMDEC1, ADAP2, ADCY10, ADCY4, ADGRE1, ADM, ADORA2A, ADTRP, AGO4, AGTPBP1, AHR, AIMP2, AK2, ALCAM, ALDH1A1, ALG3, ALYREF, AMPD3, ANG, ANKRD13D, ANKRD55, ANTXR2, ANXA11, ANXA2, ANXA5, AQP9, ARAP3, ARF4, ARHGAP31, ARHGAP9, ARHGDIA, ARL5B, ARSG, ASAP2, ASGR1, ATF3, ATF5, ATG7, ATL3, ATP13A3, ATP1A1, ATP1B3, ATP2A2, ATP2A3, ATP5MC1, AZIN1, B4GALT5, BACC1, BATF, BATF3, BAZ1A, BAZ2B, BCL2A1, BCL3, BID, BIRC3, BMF, BMP6, BOP1, BRI3BP, BRICD5, BTG2, BTG3, C10orf105, C1QB, C1orf122, C3AR1, CA4, CABIN1, CALR, CAMK2G, CANX, CARHSP1, CASP4, CASP5, CAT, CCDC28A, CCL19, CCL2, CCL20, CCL23, CCL3, CCL3L1, CCL3L3, CCL4, CCL4L1, CCL4L2, CCL8, CCM2, CCM2L, CCNJL, CCNL1, CCNYL1, CCPG1, CCR2, CCRL2, CD163, CD1D, CD300A, CD300LB, CD300LF, CD302, CD40, CD40LG, CD44, CD58, CD80, CD82, CD83, CD86, CDA, CDC42EP2, CDKN1A, CELF1, CELF2, CEP152, CEP19, CEP63, CES1, CFB, CHORDC1, CIDEB, CKAP4, CKLF, CLCC1, CLEC1A, CLEC4D, CLEC4E, CLEC7A, CLIC4, CMTM2, CNPY3, COL13A1, COQ8A, COXFA4L3, CPED1, CREB5, CRTAP, CSAD, CSRNP1, CTPS1, CTSL, CTSS, CXCL1, CXCL16, CXCL2, CXCL8, CXCR2, CYBB, CYBRD1, CYFIP1, CYP20A1, CYP4B1, CYP4F3, DCANP1, DDX21, DEF8, DENND10, DESI1, DGAT1, DGKD, DGLUCY, DHRS7, DHX34, DLEU7, DMXL2, DNAAF1, DNAJA1, DNAJB11, DNAJB9, DNAJC3, DNAJC5, DNM1L, DNPH1, DOCK8, DPEP2, DPEP3, DPH3, DRAM1, DSE, DUS2, DUSP2, DUSP5, EBI3, ECE1, EDN1, EGLN1, EGR3, EHD1, EHD4, EIF3B, EIF5A, ELK1, ELL2, EMILIN2, EPB41L3, EPG5, EPM2AIP1, ETS2, ETV3, ETV5, EVI2B, F2RL1, FAAH2, FABP5, FAM13A, FAM174A, FAM177A1, FAM78A, FASN, FBP1, FCAR, FCER1A, FCGBP, FCHO1, FERMT3, FES, FEZ1, FFAR2, FFAR3, FIG4, FKBP2, FMNL3, FNDC3B, FRAT1, FRAT2, FSCN1, FTH1, FUT4, FZD2, G0S2, G3BP1, GABPB2, GADD45B, GCH1, GCHFR, GDE1, GEMIN4, GJB2, GK, GLIPR2, GMPPB, GNA15, GNL3, GOSR2, GPR137B, GPR160, GPR35, GPR42, GPR65, GPR84, GPSM2, GRAMD1A, GRINA, GTF3C6, GTPBP4, HAL, HAMP, HCAR2, HCAR3, HCK, HCN4, HEY1, HHEX, HIF1A, HILPDA, HIVEP1, HK1, HMGB2, HMGCS1, HMOX1, HMOX2, HNMT, HNRNPM, HS3ST1, HSD17B11, HSDL2, HSP90AA1, HSP90AB1, HSP90B1, HSPA5, HSPA6, HSPBAP1, HSPD1, HSPE1, HSPH1, HVCN1, HYOU1, ICAM1, IDH1, IER3, IER5, IFFO1, IFNAR1, IFNGR2, IGF2R, IKBIP, IKBKE, IL10, IL1A, IL1B, IL1RN, IL4I1, IL6, ILF3, IMPA2, ING1, INKA2, INPP5D, INSIG1, IRAG2, IRAK2, IRAK3, ITGA5, ITPK1, IVNS1ABP, JARID2, JKAMP, JPT1, JUN, JUNB, KBTBD11, KCNJ2, KDELR2, KIAA0319L, KIAA0513, KIF27, KIF3B, KIT, KLHDC8B, KLHL5, KYNU, LACC1, LACTB, LAIR1, LAIR2, LAMB3, LAMP3, LARS1, LAT2, LDHA, LGALS1, LGALS3, LGMN, LHFPL2, LILRA5, LILRB1, LILRB2, LILRB4, LIMK2, LIN7A, LMNB1, LMNB2, LONRF1, LRCH4, LRRC75A, LTB4R, LYN, LYPD1, MAFB, MAFF, MAN2A2, MANF, MANSC1, MAP1LC3A, MAP3K3, MAP3K8, MAPK6, MARCKS, MARCO, MAST3, MAT2A, MB21D2, MCL1, MCOLN2, MCTP1, METTL1, MGLL, MGST1, MGST2, MILR1, MIS18BP1, MLLT6, MMP25, MNDA, MOB3C, MORF4L2, MPPE1, MPZL1, MRPL14, MRTO4, MS4A6A, MS4A7, MT1A, MT1E, MT1G, MT2A, MTARC1, MTF1, MTHFD1L, MTHFD2, MYC, MYDGF, MYO1F, N4BP1, NABP1, NAT10, NBN, NCR3LG1, NECAP1, NFE2, NFE2L3, NFKB1, NFKB2, NFKBIA, NFKBIE, NFKBIZ, NHERF1, NHS, NHSL2, NIBAN2, NIN, NLN, NLRP12, NLRX1, NME1, NOLC1, NOP16, NPEPL1, NRAS, NUAK2, NUDT1, NUP214, NUP62, NXT1, OPRL1, ORM1, ORM2, OXER1, OXSR1, P2RX4, P2RX7, P2RY2, P4HA1, PAG1, PAICS, PAK1IP1, PALLD, PANX2, PARD6A, PCED1B, PCGF1, PDE4B, PDIA6, PDLIM5, PEA15, PECAM1, PELI2, PFKFB3, PFKFB4, PHLDA1, PI3, PIK3AP1, PIM2, PIM3, PIP4P2, PIWIL4, PLA2G7, PLAGL2, PLAU, PLAUR, PLCB1, PLCB2, PLEK, PLEKHF2, PLEKHG3, PLIN2, PLK3, PLPP3, PLXDC2, PNKD, PNPLA1, POTEM, POU2F2, PPARG, PPM1M, PPP1R12B, PPP1R15A, PPP1R17, PPP1R3D, PPP4R1, PPRC1, PRAM1, PRDX4, PRKCSH, PRKCZ, PSMA6, PSMC4, PSRC1, PSTPIP1, PSTPIP2, PTAFR, PTGER2, PTGER4, PTGES, PTPN2, PUM3, PUS3, PXN, PYCARD, PYGL, QKI, QSOX1, RAB11FIP1, RAB11FIP4, RAB37, RAB5A, RAB5C, RALGDS, RAN, RAP1GAP2, RAPGEF6, RAPH1, RASSF1, RASSF4, RBP7, RCBTB2, REL, RELA, RELB, REM2, RERE, RGL1, RGS14, RGS2, RHOU, RILPL2, RIN2, RNASE4, RNASE6, RNF144B, RNF166, RNF44, RPF2, RPS6KA5, RPS7, RRS1, RSPH3, RTN2, RTN3, RUNX2, S100Z, S1PR4, SAMSN1, SAP30, SAXO6, SCPEP1, SDC2, SDF2L1, SEC23B, SEH1L, SEMA4D, SERPINB2, SERPINB8, SERPINB9, SETD1B, SGK1, SGPP2, SIGIRR, SIRPA, SKIL, SLAMF7, SLC11A2, SLC15A3, SLC16A10, SLC16A5, SLC19A1, SLC1A3, SLC22A15, SLC24A4, SLC25A13, SLC25A24, SLC27A1, SLC27A3, SLC2A6, SLC39A8, SLC40A1, SLC43A3, SLC44A1, SLC44A2, SLC45A4, SLC46A2, SLC7A1, SLC7A5, SLCO3A1, SLCO4A1, SLPI, SLX1A, SMAD3, SMARCD3, SMG9, SMPDL3A, SNAI3, SOCS1, SOCS3, SOD2, SORL1, SOS1, SPCS3, SPP1, SPPL2A, SPTSSA, SQLE, SRC, SSBP2, SSH3, ST3GAL2, STARD3NL, STARD8, STAT5B, STIP1, STX10, SUCNR1, SULF2, SULT1A1, SULT1A4, SULT1B1, SWAP70, SYNCRIP, SYTL1, TACC3, TAF4B, TANK, TBC1D10C, TCF7L2, TCFL5, TCP1, TFG, TFRC, TGFA, THBS1, TICAM1, TIFA, TIMP1, TIMP2, TJAP1, TKT, TLNRD1, TLR2, TLR6, TM6SF1, TM9SF4, TMCC3, TMEM165, TMEM185B, TMEM45B, TMEM71, TMLHE, TMX4, TNF, TNFAIP2, TNFAIP3, TNFAIP6, TNFRSF10B, TNFRSF10C, TNFRSF4, TNFSF12, TNIP1, TNIP3, TOM1, TOMM40, TP53BP2, TP53INP2, TRAF1, TRAF3, TRIB1, TRIM36, TRIM8, TRIP10, TSPAN32, TST, TUBA1C, TUBB, TUBB6, TUFT1, UBE2E1, UCHL3, UGP2, ULK1, UPB1, VAMP1, VILL, VIPR1, VPS8, WDFY3, WDR12, WDR4, WLS, WRAP73, WTAP, XBP1, XKR8, YARS1, ZBTB34, ZBTB46, ZC3H12A, ZC3H12C, ZDHHC1, ZDHHC9, ZFP36, ZNF185, ZNF362, ZNF467, ZNF593, ZPR1, ZSWIM4, ZYG11B
Column: pone.0097702.s011.xlsx-Pam3CSK4_1_8FC_6_hour-Symbol

Genes (653): ABCA1, ABHD5, ACOD1, ACOT9, ACP2, ACSL1, ACTN1, ADA, ADA2, ADAM19, ADAMDEC1, ADAP2, ADGRE1, ADGRE2, ADM, ADORA2A, ADTRP, AGAP4, AGAP6, AGO1, AIMP2, ALDH1A1, ALG3, AMPD3, ANG, ANKRD55, ANXA2, ANXA5, AP1B1, AQP9, ARAP3, ARF4, ARFGAP3, ARHGAP31, ARHGAP9, ARHGDIA, ARL5B, ARSG, ASAP2, ASF1B, ASGR1, ASGR2, ATF3, ATF5, ATG7, ATL3, ATP13A3, ATP1A1, ATP1B3, ATP2A2, ATP5MC1, AZIN1, BATF, BATF3, BAZ1A, BCL2A1, BCL3, BID, BMF, BMP6, BOP1, BRICD5, C10orf105, C1QB, C1QC, C1orf122, C3AR1, CA4, CALR, CALU, CAMK2G, CANX, CASP4, CASP5, CASP8, CAT, CCL19, CCL2, CCL20, CCL23, CCL3, CCL3L1, CCL3L3, CCL4, CCL4L1, CCL4L2, CCL8, CCM2, CCM2L, CCNJL, CCNYL1, CCPG1, CCR2, CCRL2, CCT3, CD163, CD1C, CD1D, CD300LB, CD300LF, CD302, CD40, CD40LG, CD44, CD52, CD68, CD80, CD83, CDA, CDC42EP2, CDKN1A, CELF2, CEP152, CEP63, CES1, CFB, CIDEB, CKAP4, CLCC1, CLEC10A, CLEC1A, CLEC4D, CLEC4E, CLEC7A, CLIC4, CLTA, CMTM2, CNOT9, COL13A1, COLGALT1, COQ8A, COXFA4L3, CPED1, CPVL, CREB5, CRELD2, CRTAP, CSAD, CSK, CSRNP1, CSTB, CTPS1, CTSB, CTSH, CTSL, CTSS, CXCL1, CXCL2, CXCR2, CYBB, CYBRD1, CYFIP1, CYP20A1, CYP4F3, DCANP1, DDX21, DEF8, DESI1, DLEU7, DMXL2, DNAAF1, DNAJB11, DNAJB9, DNAJC3, DNM1L, DNPH1, DPEP2, DPEP3, DPP3, DRAM1, DSE, DUSP5, EBI3, ECE1, EDN1, EGLN1, EGR3, EHD4, EIF3B, ELL2, EMILIN2, EMP1, EPB41L3, EPM2AIP1, ETS2, ETV5, EXOSC5, F2RL1, FAAH2, FABP5, FAM117B, FAM177A1, FAM78A, FASN, FBP1, FCER1A, FCER1G, FCGBP, FCHO1, FERMT3, FEZ1, FFAR2, FFAR3, FKBP2, FMNL3, FNDC3B, FRAT1, FRAT2, FSCN1, FTH1, FUT4, G0S2, G3BP1, GADD45B, GCH1, GEMIN4, GK, GLIPR1, GLMP, GMPPB, GNA15, GNPDA1, GOSR2, GPNMB, GPR137B, GPR160, GPR35, GPR42, GPR84, GPSM2, GRAMD1A, GRINA, GTF3C6, HAL, HAMP, HCAR2, HCAR3, HCK, HCN4, HEG1, HEY1, HHEX, HILPDA, HK1, HLA-DMB, HMGB2, HMOX1, HMOX2, HNMT, HS3ST1, HSP90AB1, HSP90B1, HSPA5, HSPBAP1, HVCN1, HYOU1, ICAM1, IER3, IER5, IFNAR1, IKBIP, IKBKE, IL10, IL18BP, IL1A, IL1B, IL1RN, IL4I1, IL6, IL6R, IMPA2, INKA2, INSIG1, IRAG2, IRAK2, IRAK3, ITGB7, JARID2, JUNB, KCNJ2, KDELR2, KIAA0319L, KIF27, KIF3B, KIT, KLHDC8B, LACC1, LACTB, LAD1, LAIR1, LAIR2, LAMB3, LAMP3, LARP4, LARS1, LAT2, LBR, LDHA, LGALS1, LGALS3, LGMN, LHFPL2, LILRA5, LILRB1, LILRB2, LILRB4, LIME1, LIMK2, LIN7A, LMNB1, LMNB2, LRCH4, LRRC75A, LTA4H, LYN, LYPD1, MAD2L2, MAFB, MAN2A2, MANF, MANSC1, MAP1LC3A, MAP3K8, MAPK6, MARCKS, MARCO, MB21D2, MCTP1, METTL1, MFGE8, MGLL, MGST1, MIF, MILR1, MIS18BP1, MLLT11, MMP25, MNDA, MORF4L2, MPPE1, MPZL1, MRPL14, MRPL15, MS4A4A, MS4A6A, MS4A7, MT1A, MT1E, MT1F, MT1G, MT1H, MT1X, MT2A, MTARC1, MTF1, MTHFD1L, MTHFD2, MTMR11, MXD4, MYC, MYDGF, MYO7A, NAT10, NBN, NDN, NFE2, NFE2L3, NFKB1, NFKB2, NFKBIA, NFKBIE, NFKBIZ, NHS, NHSL2, NIBAN2, NLN, NLRP1, NLRP12, NME1, NOLC1, NOP16, NPEPL1, NR3C1, NRAS, NRG1, NRP1, NUAK2, NUDT1, NUP214, NUP62, OGFRL1, OLFML2B, ORM1, ORM2, OSTC, OXER1, P2RX4, P2RX7, P2RY2, P4HA1, P4HB, PAG1, PAICS, PAK1IP1, PALLD, PANX2, PARD6A, PARVB, PDCD5, PDIA6, PDLIM5, PDSS1, PDZD8, PEA15, PECAM1, PELI2, PFKFB3, PGA3, PGA5, PGK1, PGM3, PHLDA1, PI3, PIK3AP1, PIM2, PIM3, PIP4P2, PISD, PLA2G7, PLAGL2, PLAU, PLAUR, PLCB1, PLCB2, PLEK, PLEKHG3, PLEKHO2, PLIN2, PLK3, PLPP3, PLTP, PLXDC2, PNKD, PNPLA1, POFUT1, POTEM, POU2F2, PPARG, PPP1R12B, PPP1R14B, PPP1R17, PPRC1, PRAM1, PRAMEF13, PRDX1, PRDX4, PRKCSH, PRKCZ, PSD4, PSMA1, PSMA6, PSMC3, PSMC4, PSMD1, PSMD14, PSRC1, PSTPIP1, PSTPIP2, PTGER2, PTGER4, PTGES, PTPN2, PUM3, PYCARD, QKI, QSOX1, RAB37, RAB5C, RALGDS, RAP1GAP2, RAPH1, RASSF4, RBP7, RCBTB2, RELA, RELB, REM2, RGL1, RGS2, RHOU, RIN2, RNASE4, RNASE6, RNF144B, RNF166, RPF2, RPL34, RPS21, RPS24, RPS7, RRS1, RTN2, RTN3, RUNX2, S100Z, S1PR4, SAMSN1, SAP30, SAXO6, SCPEP1, SDC2, SDF2L1, SEC23B, SEC61G, SEH1L, SELENOS, SELENOT, SEMA4D, SERPINB2, SERPINB8, SERPINB9, SGK1, SGPL1, SGPP2, SIT1, SKIL, SLAMF7, SLC11A2, SLC15A3, SLC16A10, SLC16A5, SLC19A1, SLC1A3, SLC22A15, SLC24A4, SLC25A13, SLC27A1, SLC2A6, SLC30A1, SLC35B1, SLC39A1, SLC39A8, SLC40A1, SLC43A3, SLC44A1, SLC45A4, SLC46A2, SLC7A1, SLC7A5, SLCO2B1, SLCO4A1, SLPI, SMG9, SMPDL3A, SNAI3, SNX24, SOCS1, SOCS3, SOD2, SORL1, SOX4, SPCS3, SPP1, SPPL2A, SPTSSA, SRC, SRPK2, SSBP2, ST3GAL2, STARD8, STIP1, STT3A, STX10, SUCNR1, SULF2, SULT1A1, SULT1A4, SULT1B1, SURF4, SVIL, SWAP70, SYTL1, TACC3, TAF4B, TALDO1, TCEAL9, TCF7L2, TCFL5, TCP1, TFG, TFRC, TGFA, THBS1, TICAM1, TIFA, TIMP1, TKT, TLNRD1, TM6SF1, TM9SF4, TMCC3, TMED9, TMEM165, TMEM185B, TMEM45B, TMEM71, TMX4, TNF, TNFAIP2, TNFAIP3, TNFAIP6, TNFRSF10B, TNIP1, TNIP3, TNS3, TOMM40, TRAF1, TRIB1, TRIP10, TSPAN32, TST, TTYH3, TUBA1C, TUBB, TUBB6, TYMP, UBE2E1, UBXN11, UCHL3, UGP2, ULK1, UPB1, VAMP1, VCL, VILL, VIPR1, VPS37C, WDFY3, WDR12, WDR4, WLS, WTAP, XKR8, YARS1, YWHAG, ZBTB46, ZC3H12A, ZC3H12C, ZDHHC9, ZNF185, ZNF467, ZNF593, ZNF746
Column: pone.0097702.s011.xlsx-Pam3CSK4_1_8FC_12_hour-Symbol

Genes (224): ABCA1, ACP2, ADA, ADAP2, ADGRE1, ADGRE2, ADM, ADTRP, ALDH1A1, ALG3, AMPD3, ANKRD55, ANXA2, ARHGAP9, ASAP2, ASF1B, ASGR2, ASRGL1, ATF5, ATL3, ATP13A3, BATF3, BMP6, C1QB, C1QC, CASP5, CCL19, CCL2, CCL20, CCL23, CCL3, CCL3L1, CCL3L3, CCM2L, CCNYL1, CCR2, CCRL2, CD163, CD1C, CD1D, CD300LB, CD40LG, CD68, CDA, CES1, CFB, CLEC10A, CLEC1A, CMTM2, COL13A1, COXFA4L3, CPED1, CPVL, CSTB, CTSB, CTSC, CTSH, CTSL, CXCL1, CXCL2, CYP4F3, DLEU7, DNPH1, DPEP3, DPP3, DRAM1, EBI3, EDN1, EGLN1, ELL2, EMILIN2, EMP1, EPB41L3, ETS2, ETV5, F2RL1, FAAH2, FABP5, FAM78A, FCER1A, FCGBP, FCHO1, FEZ1, FSCN1, FTH1, FZD2, GJB2, GK, GLMP, GPNMB, GPR137B, GPR84, HAMP, HILPDA, HMOX1, HNMT, HS3ST1, IL10, IL1B, IL1RN, IL4I1, IL6, INKA2, IRAK3, KCNJ2, KIF27, LAD1, LAMB3, LAMP3, LAT2, LGALS1, LGMN, LHFPL2, LILRA5, LILRB1, LILRB2, LILRB4, LIMK2, LIN7A, LRRC75A, LYPD1, MAN2A2, MANSC1, MARCO, MCTP1, MGLL, MGST1, MNDA, MS4A4A, MS4A7, MT1A, MT1E, MT1F, MT1G, MT1H, MT1X, MT2A, MTHFD2, MTMR11, MYC, MYO7A, NBN, NFKBIZ, NLN, NLRP12, NME1, NRG1, NRP1, NUP214, OLFML2B, ORM1, ORM2, OXER1, PAICS, PALLD, PANX2, PARVB, PFKFB3, PGA3, PGA5, PI3, PIK3AP1, PLA2G7, PLCB1, PLPP3, PLTP, PNPLA1, POTEM, PPP1R12B, PPP1R17, PRKCZ, PSMC4, PTPN2, RASSF4, RBP7, RGL1, RGS14, RHOU, RIN2, RNASE4, RNASE6, RNF144B, RPS7, RUNX2, S100Z, SAMSN1, SAXO6, SDC2, SELENOT, SGK1, SGPL1, SGPP2, SLAMF7, SLC11A2, SLC16A10, SLC30A1, SLC39A8, SLC40A1, SLC44A1, SLC45A4, SLC7A5, SLCO2B1, SLCO4A1, SLPI, SMPDL3A, SNX24, SOCS3, SOD2, SPP1, STARD8, TCEAL9, TFRC, TLNRD1, TMEM45B, TNFAIP6, TNIP3, TNS3, TUBA1C, TUBB, TUBB6, UPB1, VIPR1, WDFY3, WLS
Column: pone.0097702.s011.xlsx-Pam3CSK4_1_8FC_24_hour-Symbol

Genes (20): COXFA4L3, CRTAP, FCRL6, FEZ1, IDO1, IDO2, KISS1R, MARCO, PDIA4, PHF20L1, RASSF1, RUBCN, SERPING1, SPOPL, STARD8, TMEM64, TNNI2, TPM1, ZNF384, ZNG1F
Column: pone.0097702.s010.xlsx-LPS_1_8FC_0hour-Symbol
Caption: FC different to the media control (full listings of identified transcripts given as EXCEL **Files S3**)  LPS time course data. Listings of transcripts from 4777 significant transcript list whose mean expression was 1.8 FC different to media control at each time point from Figure 3.(XLSX)  Click here for additional data file

Genes (322): ACAT2, ACKR3, ACOD1, ADAMDEC1, ADAMTSL1, ADM, ADORA2A, AGAP4, AHR, ANG, ANGEL1, ANXA2, APOL3, ARL5B, ATF3, ATP5MC1, AZIN1, BAIAP2, BATF3, BCL2A1, BCL3, BCL7B, BID, BIRC3, BTG2, BTG3, C16orf86, C3AR1, CASP4, CASP5, CASP7, CASP8, CCDC137, CCL14, CCL2, CCL20, CCL23, CCL3, CCL3L1, CCL3L3, CCL4, CCL4L1, CCL4L2, CCL8, CCNL1, CCR2, CCRL2, CD1D, CD300LB, CD40, CD44, CD69, CD83, CDC42EP2, CDK2, CDKN1A, CEBPA, CFB, CLEC12A, CLEC4D, CLEC6A, CLIC4, COP1, COQ8B, COXFA4L3, CPTP, CREB5, CSRNP1, CXCL1, CXCL10, CXCL2, CXCL8, CYP4B1, CYRIA, DCUN1D3, DDIT4, DNAAF1, DNAJA1, DNAJB4, DRAM1, DUSP1, DUSP2, DUSP5, EBI3, ECE1, EDN1, EGR1, EGR2, EGR3, EHD1, ELL2, EMC2, EPM2AIP1, ETS2, ETV3, EVI2A, F3, FAM177A1, FAM53B, FCAR, FEZ1, FFAR2, FMO5, FRAT2, FSCN1, FTH1, G0S2, GADD45B, GBP1, GBP3, GCH1, GIT1, GJB2, GPBAR1, GPR132, GPR183, GPR35, GPR84, GRAMD2B, HAND1, HCAR2, HCAR3, HHEX, HIVEP1, HK1, HNMT, HPS5, ICAM1, IER2, IER3, IER5, IFNB1, IFNG, IGFBPL1, IGSF6, IL12B, IL1A, IL1B, IL1RN, IL23A, IL36G, IL4I1, IL6, INKA2, INSIG1, INVS, IRAK2, IRF8, ISG15, ITPRIP, IVNS1ABP, JUN, JUNB, KCNJ2, KDM6B, KLF10, KMO, KYNU, LAIR1, LAMB3, LAMP3, LDLR, LIMK2, LONRF1, LPL, LRRC32, MAFB, MAFF, MAP3K8, MAPK6, MARCKS, MASTL, MCTP1, MFSD2A, MID1IP1, MOB3C, MS4A7, MSC, MTCL2, MTF1, NABP1, NBN, NCR3LG1, NFE2L2, NFE2L3, NFKB1, NFKB2, NFKBIA, NFKBIB, NFKBID, NFKBIE, NFKBIZ, NINJ1, NLRP3, NOCT, NPY5R, NUSAP1, OASL, OLR1, ORM1, ORM2, OSM, P2RX4, P2RX7, PDE4B, PDK4, PDSS1, PFKFB3, PHACTR1, PHF20L1, PHLDA1, PI3, PIM3, PLA2G7, PLAGL2, PLAU, PLAUR, PLEK, PLEKHF2, PLK3, PMAIP1, PNPLA1, PNRC1, PPP1R10, PPP1R15A, PPP1R15B, PPP2R1B, PRR7, PSEN1, PTAFR, PTGER2, PTGER4, PTGES, PTGS2, PTX3, QSER1, RAP2C, RASGEF1B, RBBP6, RCN3, REL, RHOB, RILPL2, RIPK2, RNF144B, RNF19B, RNF213, RPS6KA1, SAMD4B, SAMSN1, SDC4, SDCCAG8, SELPLG, SERPINB2, SERPINB8, SERPINB9, SFT2D2, SGK1, SGSM3, SIGLEC9, SKIL, SLAMF7, SLC11A2, SLC16A10, SLC1A3, SLC25A24, SLC2A6, SLC30A2, SLC35B2, SLC35F5, SLC39A8, SLC43A3, SLC46A2, SLPI, SMG9, SMPDL3A, SNN, SOCS3, SOD2, SOWAHC, SRC, STARD8, STEAP4, SWSAP1, TAGAP, TALDO1, THBS1, TICAM1, TIFA, TLNRD1, TLR2, TMEM185B, TMEM39A, TMEM88, TMPO, TNF, TNFAIP2, TNFAIP3, TNFAIP6, TNFAIP8, TNIP3, TP53BP2, TP53INP2, TRAF1, TUBB, TUBB6, UPB1, VHL, VSIG4, WSB1, WTAP, XBP1, YRDC, ZBTB10, ZC3H12A, ZC3H12C, ZFP36, ZMYND15, ZNF200, ZNF354A, ZNF516, ZNF697
Column: pone.0097702.s010.xlsx-LPS_1_8FC_1hour-Symbol

Genes (1702): ABCA1, ABCA6, ABCA7, ABCC5, ABCF1, ABHD10, ABHD3, ABHD4, ABHD5, ABR, ABTB1, ACAP2, ACAT2, ACOD1, ACOT9, ACSL1, ACSL5, ACSS2, ADA, ADAM15, ADAM17, ADAMDEC1, ADAMTSL1, ADAP2, ADAR, ADCY10, ADCY4, ADCY7, ADGRE1, ADISSP, ADM, ADNP2, ADORA2A, ADPRH, ADRB2, ADTRP, AEN, AGO3, AGO4, AHCTF1, AHR, AK2, AKAP10, AKTIP, ALCAM, ALDH3A2, ALDH3B1, ALG13, ALG3, ALOX5AP, AMPD3, ANAPC13, ANG, ANGEL1, ANKFY1, ANKRD13D, ANKRD22, ANKRD33, ANKRD37, ANKRD50, ANKS1A, ANXA11, ANXA2, ANXA5, APAF1, APOBEC3F, APOL1, APOL2, APOL3, APOL6, APOO, APPL2, AQP9, ARAP2, ARAP3, ARF4, ARFGAP3, ARHGAP1, ARHGAP12, ARHGAP19, ARHGAP25, ARHGAP27, ARHGAP30, ARHGAP31, ARHGAP9, ARID3B, ARID4A, ARID5A, ARID5B, ARL5B, ARMC7, ARRDC4, ARSB, ARSD, ASAP2, ASB1, ASF1B, ASGR1, ASGR2, ASRGL1, ATF3, ATF5, ATG16L2, ATG7, ATG9A, ATOSB, ATP11C, ATP13A3, ATP2B1, ATP5F1D, ATP5MC1, ATP6V0A2, ATP6V1B2, ATP6V1C1, ATRN, AVIL, AVPI1, AZI2, AZIN1, B3GNT2, B3GNT8, B4GALT4, B4GALT5, BACC1, BANF1, BATF, BATF2, BATF3, BAZ1A, BCKDHA, BCKDK, BCL2A1, BCL3, BICD2, BID, BIN2, BIRC2, BIRC3, BKGD, BLVRA, BMAL1, BMF, BORCS6, BRAT1, BRCC3, BRD3, BRD8, BRI3, BRI3BP, BRICD5, BRPF3, BRWD1, BST2, BTG2, BTG3, BTLA, BZW1, C10orf105, C11orf21, C19orf38, C1GALT1, C1QTNF1, C1RL, C1orf122, C1orf162, C21orf91, C2CD4B, C3AR1, C3orf62, C5AR2, C9orf40, CA4, CACNA2D3, CACNA2D4, CALHM2, CAMK1, CAMK2G, CAPN12, CARD9, CASP1, CASP4, CASP5, CASP7, CASP8, CASZ1, CATSPER1, CBL, CBLN3, CBX3, CBY1, CCDC112, CCL14, CCL19, CCL2, CCL20, CCL23, CCL3, CCL3L1, CCL3L3, CCL4, CCL4L1, CCL4L2, CCL7, CCL8, CCM2, CCM2L, CCNE2, CCNG2, CCNJL, CCNL1, CCNY, CCNYL1, CCR2, CCR3, CCR7, CCRL2, CD163, CD1D, CD248, CD274, CD300A, CD300LB, CD300LF, CD302, CD33, CD36, CD38, CD40, CD40LG, CD44, CD48, CD53, CD58, CD59, CD69, CD80, CD82, CD83, CD86, CD93, CD99L2, CDA, CDAN1, CDC123, CDC40, CDC42, CDC42EP2, CDC42EP4, CDC42EP5, CDIPT, CDK19, CDK5, CDK5R1, CDKN1A, CDKN1B, CDKN1C, CDKN2C, CEACAM1, CEBPA, CEBPE, CELF1, CELF2, CEP19, CEP63, CES1, CFAP58, CFB, CFLAR, CGAS, CH25H, CHD2, CHI3L2, CHMP1B, CHMP4B, CHMP5, CHN2, CHST12, CHST13, CHSY1, CIDEB, CIMAP2, CISH, CKAP4, CKLF, CLCC1, CLEC10A, CLEC12A, CLEC4A, CLEC4D, CLEC4E, CLEC5A, CLEC6A, CLEC7A, CLIC4, CLN8, CLPP, CLPX, CMPK2, CMTM2, CMTM4, CMTR1, CNOT4, CNOT9, CNPY3, COLGALT1, COMMD9, COP1, COQ8A, COQ8B, CORO1B, CORO1C, COX14, COX17, COXFA4L3, CPEB3, CPED1, CPNE2, CREB5, CRISPLD2, CRLF3, CRTAP, CRYL1, CSF1R, CSF3, CSRNP1, CSTF3, CTDSP2, CTNNBIP1, CTSK, CUEDC1, CUL4A, CXCL1, CXCL10, CXCL2, CXCL5, CXCL8, CXCL9, CXCR2, CYB561D1, CYB561D2, CYB5A, CYB5R2, CYBRD1, CYLD, CYP1B1, CYP2J2, CYP2S1, CYP3A5, CYP4B1, CYP4F3, CYRIA, CYTH4, DAPK1, DAPP1, DBP, DCAF11, DCP1A, DCUN1D3, DDIT4, DDX21, DDX3X, DDX60, DDX60L, DEF6, DEF8, DEFB1, DENND10, DENND1A, DENND3, DENND4A, DENND5A, DESI1, DGCR2, DGLUCY, DHRS3, DHRS9, DHX34, DHX58, DLD, DLEC1, DLL1, DMXL2, DNAAF1, DNAJA1, DNAJB11, DNAJB4, DNAJB9, DNAJC3, DNASE1L1, DNASE2, DOK2, DOK3, DORIP1, DPEP2, DPEP3, DPF2, DPH3, DPYSL2, DRAM1, DSE, DSTYK, DTX3L, DUS2, DUSP16, DUSP18, DUSP2, DUSP23, DUSP3, DUSP5, DVL1, DYNLT3, EAF1, EBI3, ECE1, ECHDC3, EDN1, EEF1AKMT3, EEIG2, EGLN1, EGR1, EGR2, EGR3, EHD1, EHD4, EIF1, EIF1B, EIF2AK2, EIF5A, ELF2, ELK1, ELL2, ELMOD3, ELOVL7, EMILIN2, ENC1, ENDOD1, ENG, ENKD1, ENPP2, ENTPD7, EPG5, EPHA1, EPM2AIP1, EPOP, EPOR, EPS15L1, EPSTI1, ERLIN2, ERP27, ETF1, ETNK1, ETS2, ETV3, ETV7, EVI2A, EVI2B, EXOSC4, EXOSC9, EXT1, EXTL3, EZH2, F2RL1, F3, FADD, FADS1, FAM107B, FAM117B, FAM13A, FAM156B, FAM170B, FAM174A, FAM177A1, FAM217B, FAM241A, FAM24B, FAM32A, FAM43A, FAM53C, FAM89A, FAR1, FAS, FASLG, FBP1, FBRS, FBXL16, FBXL5, FBXO33, FBXO6, FCAR, FCHO1, FCHO2, FCRL3, FCRL6, FCRLB, FES, FEZ1, FFAR2, FFAR3, FGD4, FGF9, FHIP1B, FHIP2A, FHOD1, FKBP2, FLOT1, FMNL3, FMO5, FNDC3B, FNIP1, FNIP2, FNTB, FOLR3, FPR1, FPR2, FRAT1, FRAT2, FRMD8, FRRS1, FRS3, FSCN1, FTH1, FUCA1, FUT4, FUT7, FXYD6, FYTTD1, FZD2, G0S2, GAB3, GABARAPL2, GABPB2, GADD45B, GALK1, GASK1B, GATD3, GBA1, GBP1, GBP2, GBP3, GBP4, GBP5, GCH1, GCSAM, GCSAML, GDE1, GDPD3, GFPT1, GHRL, GIN1, GIT2, GJB2, GK, GLB1, GLCE, GLE1, GLMP, GMPPB, GNA15, GNG2, GPATCH2L, GPBAR1, GPBP1, GPC4, GPD2, GPR108, GPR132, GPR137B, GPR141, GPR155, GPR162, GPR180, GPR34, GPR42, GPR65, GPR84, GPSM2, GRAMD1A, GRAMD2B, GRAMD4, GRINA, GRK2, GRWD1, GSDME, GTF2B, GTPBP4, GYG1, H2AC18, H2AC19, H2AC20, H2AC21, H2AC6, H3C4, HAL, HAMP, HAND1, HAPLN3, HAPSTR1, HAUS8, HCAR2, HCAR3, HCK, HCN4, HDGF, HDHD5, HEATR5A, HECW2, HEG1, HELB, HELZ2, HEMK1, HERC5, HERC6, HES4, HESX1, HEY1, HHEX, HIF1A, HILPDA, HIVEP1, HIVEP2, HK1, HLA-DRA, HMGB2, HMGCS1, HMOX1, HNMT, HNRNPA3, HNRNPC, HNRNPH2, HOMER3, HPS3, HPS5, HRH1, HS1BP3, HSCB, HSH2D, HSPA13, HSPA6, HSPBAP1, HVCN1, HYOU1, ICAM1, ICOS, ID2, ID3, IDH1, IDO1, IDO2, IER3, IER5, IFFO1, IFI16, IFI27, IFI35, IFI44, IFI44L, IFI6, IFIH1, IFIT1, IFIT2, IFIT3, IFIT5, IFITM3, IFNAR2, IFNB1, IFNG, IFNGR1, IFNGR2, IFRD1, IFRD2, IGF2R, IGFBPL1, IGSF6, IKBIP, IKBKE, IL10RA, IL10RB, IL12B, IL15, IL15RA, IL1A, IL1B, IL1R2, IL1RN, IL23A, IL27, IL2RA, IL2RG, IL32, IL36G, IL4I1, IL6, IL6R, IL6ST, IMPA2, ING1, ING4, INKA1, INKA2, INSIG1, IRAG1, IRAG2, IRAK2, IRAK3, IRF1, IRF4, IRF7, IRF8, IRF9, ISG15, ISG20, ITGA5, ITGB8, ITPK1, IVNS1ABP, JAML, JDP2, JKAMP, JMJD1C, JPH2, JPT1, JUN, JUNB, JUP, KANK1, KAT8, KATNB1, KATNBL1, KBTBD11, KBTBD7, KCNJ2, KCNK3, KCNK6, KCNN4, KCTD2, KCTD3, KCTD6, KDM3A, KDM5B, KDM6B, KIAA0232, KIAA0513, KIAA0930, KIAA2013, KIF27, KIF3B, KIT, KLF10, KLF13, KLF3, KLF4, KLF5, KLHDC8B, KLHL2, KLHL21, KLHL24, KLHL8, KMO, KMT5B, KRT73, KYAT3, KYNU, LACC1, LACTB, LAD1, LAG3, LAIR1, LAIR2, LAMB3, LAMP3, LAMP5, LAP3, LAT2, LBR, LCOR, LCP1, LCP2, LDHA, LDLR, LDLRAP1, LGALS3, LGMN, LHFPL2, LILRA2, LILRA5, LILRB1, LILRB2, LILRB4, LIMK2, LIMS1, LIN7A, LMNB1, LMNB2, LONRF1, LPAR2, LPL, LRATD2, LRCH4, LRP3, LRRC25, LRRC32, LRRC8A, LRRFIP2, LRRN3, LSS, LTA, LTB4R, LTBR, LY6E, LY9, LYSET, LYSMD2, MACROH2A1, MACROH2A2, MAD2L1BP, MAD2L2, MAF, MAFB, MAFF, MAN2A2, MANBA, MANF, MANSC1, MAP1B, MAP1LC3A, MAP3K1, MAP3K3, MAP3K6, MAP3K8, MAP6D1, MAP7D1, MAPK1, MAPK3, MAPK6, MAPKAPK2, MAPKAPK3, MARCKS, MAST3, MASTL, MAU2, MB21D2, MBOAT2, MBP, MCL1, MCOLN2, MCTP1, MDM2, MEF2C, MEF2D, METTL1, MFSD2A, MGAT1, MGAT2, MGME1, MGST1, MGST2, MIA2, MIA3, MICB, MIDEAS, MIS18BP1, MKLN1, MLH1, MMAA, MMP25, MN1, MNDA, MNT, MOB3C, MORF4L2, MOSPD2, MOV10, MPPE1, MPZL1, MPZL2, MRFAP1L1, MRPL14, MRPL17, MRPS26, MS4A6A, MS4A7, MSC, MSL1, MSL3, MT1A, MT1E, MT1G, MT2A, MTARC1, MTF1, MTHFD2, MTMR10, MX1, MX2, MXD4, MYC, MYD88, MYDGF, MYNN, MYO1F, MYO1G, MYOF, N4BP1, NAB1, NABP1, NACC2, NAMPT, NBN, NBPF10, NBPF3, NCAPD2, NCAPH2, NCF1, NCKAP1L, NCLN, NCOA7, NCR3LG1, NDEL1, NDST1, NDUFAF6, NDUFV2, NECAP1, NECTIN2, NELFB, NEMP1, NEU4, NEURL3, NEXN, NFAT5, NFE2, NFE2L2, NFE2L3, NFIC, NFIL3, NFKB1, NFKB2, NFKBIA, NFKBIB, NFKBID, NFKBIE, NFKBIZ, NFXL1, NFYA, NHERF1, NHS, NHSL2, NIBAN1, NINJ1, NKIRAS1, NLRC4, NLRP1, NLRP12, NLRP3, NLRX1, NMI, NOCT, NOL12, NOLC1, NOP16, NOTCH1, NPL, NPRL2, NPY5R, NR1H3, NR4A3, NRAS, NRIP3, NRROS, NSFL1C, NSUN5, NSUN6, NSUN7, NT5C3A, NTHL1, NUAK2, NUDT16, NUDT16L1, NUDT7, NUMB, NUP214, NUP62, NUP98, NXT1, OAS1, OAS2, OAS3, OASL, OCEL1, OGG1, OLFM1, OLIG2, OLR1, OPRL1, OPTN, OR2AG1, ORM1, ORM2, OSBPL11, OSBPL2, OSGEPL1, OSM, OTULINL, OXER1, OXSR1, P2RX1, P2RX4, P2RX7, P2RY13, PADI4, PAFAH2, PAG1, PAGR1, PAK1, PAK2, PALLD, PALM2AKAP2, PANK4, PANX1, PANX2, PAQR4, PAQR7, PARD6A, PARP10, PARP12, PARP14, PARP9, PATL1, PCED1B, PCGF1, PCID2, PDE4B, PDGFRL, PDK4, PDLIM5, PDSS1, PDXP, PDZD8, PEA15, PECAM1, PELI1, PELI2, PFKFB3, PFKFB4, PGLS, PGM2, PGM3, PGS1, PHACTR1, PHAF1, PHC2, PHF11, PHF20L1, PHKG2, PHLDA1, PI3, PI4K2B, PID1, PIGC, PIGS, PIK3AP1, PIK3C2B, PIK3CD, PILRA, PIM1, PIM2, PIM3, PIP4P2, PISD, PKN2, PLA2G15, PLA2G7, PLAC8, PLAGL2, PLAU, PLAUR, PLCB2, PLEK, PLEKHA4, PLEKHF1, PLEKHF2, PLEKHG3, PLEKHO2, PLGRKT, PLIN4, PLK3, PLOD1, PLP1, PLPP3, PLPPR2, PLSCR1, PLXNB2, PMAIP1, PML, PMM1, PNMA1, PNO1, PNPLA1, PNPLA8, PNPT1, PNRC1, POLR1F, POLR3K, PPIF, PPM1B, PPM1F, PPM1K, PPM1M, PPP1R10, PPP1R14B, PPP1R15A, PPP1R15B, PPP1R17, PPP1R3B, PPP1R3D, PPP2R3A, PPP2R5A, PPP4R1, PPP4R2, PPRC1, PRADC1, PRAG1, PRAM1, PRAMEF13, PRDM1, PRDM8, PREX1, PRKCZ, PROK1, PRR7, PRSS23, PRXL2C, PSEN1, PSEN2, PSMA3, PSMA4, PSMA6, PSME3IP1, PSPC1, PSRC1, PSTPIP1, PSTPIP2, PTAFR, PTGER2, PTGER4, PTGES, PTGR3, PTGS2, PTPN1, PTPN2, PTPRJ, PTPRO, PTTG1IP, PTX3, PUS3, PXMP4, PXN, PYCARD, PYGL, PYROXD2, QKI, QTGAL, RAB11FIP1, RAB11FIP4, RAB13, RAB20, RAB21, RAB32, RAB33A, RAB37, RAB40C, RAB5A, RAB8B, RAF1, RALGDS, RAP1GAP2, RAP2C, RAPGEF2, RARA, RASGEF1B, RASGRP3, RASSF1, RASSF10, RASSF7, RBBP6, RBM11, RBM43, RBM4B, RBM7, RBP7, RCAN1, RCBTB2, RCN3, RDH13, REC8, RECQL4, REEP5, REL, RELA, RELB, RELL1, REM2, RERE, RFLNB, RFPL4A, RGCC, RGL1, RGS1, RGS12, RGS14, RGS19, RGS2, RHOB, RHOH, RHOT1, RHOU, RIF1, RIGI, RILPL2, RIN2, RIPK2, RMI1, RNASE4, RNASE6, RNF113A, RNF115, RNF135, RNF144B, RNF166, RNF168, RNF19B, RNF213, RNF44, RNPEP, RPF2, RPS19BP1, RPS6KA1, RPS6KA4, RPS6KA5, RPS6KC1, RPS7, RRAS, RREB1, RRM2B, RRP12, RSAD2, RSBN1L, RSPH3, RTCB, RTL10, RTN1, RTN2, RTP4, RUBCN, RUMY2, RUMY4, RUNDC1, RUNX2, RXRA, S100Z, S1PR3, S1PR4, SAMD4A, SAMD9, SAMD9L, SAMSN1, SAP30, SASH1, SAT1, SCARF1, SCIMP, SCN1B, SCRN1, SDC4, SDF2L1, SEC14L1, SEC22B, SEC23B, SEC24A, SEC61B, SEC61G, SELENOS, SELPLG, SEMA4B, SEMA4D, SERPINA1, SERPINB1, SERPINB2, SERPINB8, SERPINB9, SESTD1, SFPQ, SFRP1, SFT2D1, SFT2D2, SGK1, SGPP2, SH2B1, SH2B2, SH2B3, SH2D3A, SH3BP5L, SHMT1, SHPK, SHTN1, SIAH2, SIGLEC14, SIN3B, SIRPA, SIRPB1, SIT1, SKIL, SLA, SLAMF1, SLAMF7, SLBP, SLC11A1, SLC11A2, SLC12A9, SLC15A3, SLC16A5, SLC19A1, SLC1A3, SLC22A15, SLC23A1, SLC23A2, SLC24A4, SLC25A20, SLC25A24, SLC25A25, SLC25A28, SLC25A29, SLC26A6, SLC27A1, SLC29A3, SLC2A6, SLC30A1, SLC30A2, SLC33A2, SLC35A1, SLC35A2, SLC35B2, SLC35F2, SLC35F5, SLC36A1, SLC39A11, SLC39A8, SLC40A1, SLC41A1, SLC43A3, SLC44A1, SLC45A4, SLC46A2, SLC46A3, SLC6A12, SLC71A1, SLC71A2, SLC7A5, SLC9A1, SLC9A8, SLC9D1, SLCO4A1, SLF2, SLFN5, SLPI, SMAD3, SMARCA5, SMARCD3, SMCO4, SMG7, SMG9, SMPDL3A, SMS, SNAI3, SNAPC2, SNN, SNRPD1, SNTB2, SNX27, SNX30, SOCS1, SOCS2, SOCS3, SOD2, SON, SOS1, SOWAHC, SP100, SP140, SPAG9, SPAST, SPATA7, SPC24, SPCS3, SPEN, SPG21, SPOPL, SPPL2A, SPRYD4, SPSB2, SPTSSA, SQLE, SQOR, SRC, SRGN, SRI, SRP54, SS18L1, SSB, SSH1, SSH2, SSH3, ST3GAL2, ST6GALNAC2, ST8SIA4, STAMBPL1, STAP1, STARD3NL, STARD8, STAT1, STAT2, STAT4, STAT5A, STEAP4, STK38L, STX10, STX11, STX2, STX6, STX7, SUCNR1, SULF2, SULT1A1, SULT1A2, SULT1A3, SULT1A4, SUOX, SWAP70, SWSAP1, SYK, TAB1, TACC3, TAF13, TAF4B, TAF6L, TAGAP, TALDO1, TANK, TAP1, TAP2, TAPBP, TARBP1, TBC1D14, TBC1D2, TBC1D24, TBC1D9, TBCC, TBK1, TCEAL8, TCF4, TCF7L2, TCFL5, TDRD7, TENT5A, TEPSIN, TEX264, TFEC, TFG, TFRC, TGFA, TGFBI, TGFBR2, TGIF2, THBS1, THOC5, TICAM1, TICAM2, TIFA, TIMMDC1, TIMP1, TIMP2, TIPARP, TIPE2, TIPIN, TK2, TKT, TLCD3A, TLNRD1, TLR10, TLR2, TLR5, TLR6, TM6SF1, TMCC3, TMEM11, TMEM144, TMEM170A, TMEM185B, TMEM204, TMEM237, TMEM250, TMEM39A, TMEM45B, TMEM64, TMEM79, TMEM80, TMEM88, TMEM91, TMLHE, TMPO, TMT1A, TMUB2, TNF, TNFAIP2, TNFAIP3, TNFAIP6, TNFAIP8, TNFRSF10B, TNFRSF10C, TNFRSF12A, TNFRSF18, TNFRSF4, TNFRSF9, TNFSF10, TNFSF12, TNFSF15, TNFSF18, TNFSF8, TNFSF9, TNIP1, TNIP3, TNNI2, TNS3, TOB1, TOM1, TOP1, TOP3A, TOR1B, TOR4A, TP53BP2, TP53INP2, TPRG1L, TPST1, TRA2B, TRABD, TRAF1, TRAF2, TRAF3, TRAF3IP2, TRAFD1, TRAK1, TRAM2, TRAPPC14, TREM1, TRIB1, TRIM21, TRIM22, TRIM24, TRIM26, TRIM36, TRIM5, TRIM51, TRIM56, TRIM8, TRIP10, TRPM6, TRUB1, TSC22D2, TSC22D3, TSEN34, TSHZ3, TSPAN13, TSPAN4, TST, TTL, TTLL3, TUBA1A, TUBA4A, TUBB6, TUFT1, TUT7, TWF2, TXNRD1, TYMP, UAP1, UBAC1, UBE2E1, UBE2G1, UBE2H, UBE2L6, UBE2R2, UBFD1, UBL4A, UBN1, UBTD1, UBTD2, UEVLD, UGCG, UGP2, UIMC1, ULK1, UNKL, UPB1, UPP1, URGCP, USP18, USP32, USP42, USP46, UTS2, VAMP1, VAMP2, VAPA, VASP, VCAN, VILL, VPS26B, VPS50, VSIR, VSTM1, WARS1, WDFY2, WDR1, WDR37, WDR81, WDSUB1, WHAMM, WIPI1, WIPI2, WLS, WNT5B, WSB1, WTAP, XAF1, XBP1, XKR8, XPO6, XXYLT1, YME1L1, YPEL1, YPEL2, YRDC, ZBP1, ZBTB34, ZBTB43, ZBTB48, ZC3H12A, ZC3H12C, ZC3HAV1, ZCCHC2, ZDHHC1, ZDHHC12, ZDHHC7, ZDHHC9, ZEB2, ZFP36, ZFP36L2, ZFYVE19, ZFYVE21, ZFYVE27, ZHX2, ZHX3, ZKSCAN4, ZMAT5, ZMYM3, ZMYND15, ZNF106, ZNF18, ZNF182, ZNF20, ZNF217, ZNF24, ZNF296, ZNF30, ZNF318, ZNF319, ZNF322, ZNF341, ZNF362, ZNF384, ZNF385A, ZNF395, ZNF443, ZNF467, ZNF503, ZNF524, ZNF526, ZNF564, ZNF593, ZNF616, ZNF641, ZNF697, ZNF746, ZNF776, ZNF792, ZNF823, ZNF827, ZNFX1, ZNG1F, ZSWIM4, ZXDC, ZYG11B, ZYX
Column: pone.0097702.s010.xlsx-LPS_1_8FC_3hour-Symbol

Paper: PMC4026482 (part 2 of 4)
